Paper: PMC13732859
Gene lists read by software from the paper's tables and supplementary files (Rummagene). Names were converted to human gene symbols, whatever the organism studied; row order is not kept.

Column: v1.xml-Table_2-Gene
Genes (5): APC MLH1 MSH2 PTEN STK11

Column: 13053_2026_350_MOESM2_ESM.xlsx-Lynch_syndrome_group-Gene
Genes (7): APC BRCA1 BRCA2 MLH1 MSH2 MSH6 PMS2
